Gene lists read by software from the paper's tables and supplementary files (Rummagene). Names were converted to human gene symbols, whatever the organism studied; row order is not kept.

Genes (86): ACE, ADORA1, ADORA2A, ADORA2B, ADORA3, ADRA1A, ADRA1B, ADRA1D, ADRA2A, ADRA2B, ADRA2C, ADRB1, ADRB2, ADRB3, AGTR1, AGTR2, ALOX5, ANXA1, CA1, CA4, CACNA1B, CACNA1C, CACNA1D, CACNA1F, CACNA1H, CACNA1S, CACNA2D1, CACNA2D2, CACNA2D3, CACNB1, CACNB2, CACNB3, CACNB4, CACNG1, CYSLTR1, FLT1, FLT4, HDAC2, HTR1A, HTR1B, HTR1D, HTR1E, HTR1F, HTR2B, HTR2C, HTR7, IKBKB, IL5, ITGA2B, ITGB3, KCNH2, KCNH6, KCNH7, MAOA, MAOB, NR3C1, NR3C2, PAH, PDE3A, PDE4A, PDE4B, PDE4C, PDGFRB, PGR, PLG, PPARA, PPARG, PRKAA1, PRKAB1, PRKAB2, PTGDR2, PTGS1, PTGS2, SCNN1A, SCNN1B, SCNN1D, SCNN1G, SLC12A1, SLC12A3, SLC18A1, SLC18A2, SLC6A2, SLC6A3, SLC6A4, TAAR1, VKORC1
Column: 41598_2019_52762_MOESM7_ESM.xlsx-Supplementary_Table_5-target_node
Caption: Dataset 5

Genes (310): ABCB1, ABCC2, ABO, ACE, ACTN4, ADA, ADH1B, ADH1C, ADORA1, ADORA2A, ADRA1B, ADRB1, ADRB2, ADRB3, AGER, AGT, AIF1, ALDH2, ALMS1, ALOX5AP, ANXA1, APOA2, ARG1, ARHGEF40, ATF6B, ATM, ATP2A2, ATP2B1, ATP6V1G2, BAG6, BBS1, BBS4, BDKRB2, BDNF, BTN2A1, BTN3A1, BTN3A2, C3, C4A, C4B, C5, CACNB4, CAT, CCHCR1, CCL11, CCL2, CCL5, CCN2, CCR2, CCR5, CD14, CD40, CFTR, CHI3L1, CHIT1, CHUK, CIITA, CLEC16A, CMA1, COL4A3, COMT, CRIP1, CRP, CSF2, CSK, CSNK2B, CTLA4, CTSB, CX3CR1, CXCL12, CXCL8, CYBA, CYP1A1, CYP1A2, CYP21A2, CYP24A1, CYP2C19, CYP2C9, CYP2D6, CYP2E1, CYP2R1, CYP3A4, DDX39B, DXO, EDN1, EDNRA, EGFR, EPHX1, ERAP1, ERBB2, ERCC2, ESR1, FADS1, FADS2, FAM216A, FAS, FCGR1A, FLOT1, FOS, FOXP3, FTO, FUT2, GATA2, GBP1, GBP2, GBP3, GBP4, GBP5, GBP7, GC, GCKR, GLS, GNPDA2, GPANK1, GPN3, GPX1, GSTA1, GSTM1, GSTM3, GSTO1, GSTP1, GSTT1, H2BC18, H4C1, H4C11, H4C12, H4C13, H4C14, H4C15, H4C16, H4C2, H4C3, H4C4, H4C5, H4C6, H4C8, H4C9, HECTD4, HLA-A, HLA-B, HLA-C, HLA-DPB1, HLA-DQA1, HLA-DQB1, HLA-DRB1, HLA-DRB5, HLA-E, HLA-G, HMOX1, HP, HSPA1B, ICAM1, IDS, IER3, IFNG, IL10, IL10RA, IL12B, IL13, IL15, IL16, IL17A, IL18, IL1A, IL1B, IL1R1, IL1RN, IL22, IL23R, IL2RA, IL3, IL4, IL4R, IL5, IL5RA, IL6, IL6R, INS, INSIG2, IRAK1, IRF5, ITGB3, ITPR2, JAK2, KIF1B, KIT, LEP, LST1, LTA, LTC4S, LY6G5B, LY6G6C, MAPK1, MBL2, MC4R, MEFV, MICB, MIF, MKKS, MMP1, MMP12, MMP9, MPO, MS4A2, MSH5, MTHFR, MUC1, MX2, MYADM, MYLK, NAT2, NFKB1, NFKBIA, NLRP12, NLRP3, NOD2, NOS1, NOS2, NOS3, NOTCH4, NPPA, NQO1, NR3C1, OAS2, P2RY12, PARD3B, PDE3A, PDE4D, PDGFRA, PECAM1, PLA2G7, PLAUR, PON1, PON2, PPARA, PPARG, PPP1R15A, PRKCA, PRRC2A, PSORS1C1, PSTPIP2, PTGDR, PTGER4, PTGES, PTGS1, PTGS2, PTPN22, PTPRD, RICTOR, RNF5, RREB1, RUNX1, RXRA, S100A10, SAPCD1, SCAMP2, SCAMP5, SCGB1A1, SDCCAG8, SDHA, SDHD, SELL, SELP, SERPINA1, SERPINA3, SERPINE1, SH2B3, SKIC2, SLC22A5, SLC44A4, SLC6A4, SMAD3, SOCS3, SOD2, SOD3, SPP1, STAT1, STAT4, STN1, TAGAP, TAP1, TBXA2R, TGFB1, TGFB2, TGFBR1, TGFBR2, TIMP1, TIRAP, TLR2, TLR4, TLR9, TMEM18, TNF, TNFRSF1B, TNFRSF4, TNFSF4, TP53, TRPM8, TRPV4, TUBB, UBE2L6, UGT1A1, UPP1, USF1, USP4, UTP18, VCAM1, VDR, VEGFA, ZNF219
Column: 41598_2019_52762_MOESM1_ESM.xlsx-Supplementary_Table_1-gene
Caption: were associated with both diseases according to at least one data source (Supplementary Table **S1**)  Dataset 1

Genes (96): ABCC1, ABCC2, ACE, ADORA1, ADORA2A, ADORA2B, ADORA3, ADRA1A, ADRA1B, ADRA1D, ADRA2A, ADRA2B, ADRA2C, ADRB1, ADRB2, ADRB3, AGTR1, AGTR2, AKR1C3, ALOX5, ANXA1, BDKRB1, CA1, CA4, CACNA1B, CACNA1C, CACNA1D, CACNA1F, CACNA1H, CACNA1S, CACNA2D1, CACNA2D2, CACNA2D3, CACNB1, CACNB2, CACNB3, CACNB4, CACNG1, CYSLTR1, FGA, FLT1, FLT4, HDAC2, HTR1A, HTR1B, HTR1D, HTR1E, HTR1F, HTR2B, HTR2C, HTR7, IKBKB, IL5, ITGA2B, ITGB3, KCNH2, KCNH6, KCNH7, KCNQ2, KCNQ3, MAOA, MAOB, NR3C1, NR3C2, PAH, PDE3A, PDE4A, PDE4B, PDE4C, PDGFRB, PGR, PLAUR, PLG, PPARA, PPARG, PRKAA1, PRKAB1, PRKAB2, PTGDR2, PTGS1, PTGS2, SCNN1A, SCNN1B, SCNN1D, SCNN1G, SERPINB2, SERPINE1, SLC12A1, SLC12A3, SLC18A1, SLC18A2, SLC6A2, SLC6A3, SLC6A4, TAAR1, VKORC1
Column: 41598_2019_52762_MOESM6_ESM.xlsx-Supplementary_table_4-gene
Caption: Dataset 4

Paper: PMC6841742
